Paper: PMC8564137
Source: Rummagene, which extracts columns of genes from supplementary tables. Genes are given as human symbols even where the study used another organism, and not in the table's order.

Column: Table_2.xlsx-Supplementary_Table_2_Thirty-four_CpG_sites_in_this_study-Unnamed_5
Caption: Click here for additional data file
Genes (27): AHNAK, STAP1, SPTBN1, KLHL6, ANGPT1, AMPD2, SRRM3, TFRC, IL4I1, NFIA, RABGAP1L, B3GALNT1, PRKCA, NDRG4, PGM3, FIGN, TMEM179, PCDHGA2, ACBD4, CD55, IGF2BP1, LMNB2, GABRA5, RPTOR, SYNGAP1, SKAP1, DDR1
